Paper: PMC9597470 (part 9 of 11)
Gene lists read by software from the paper's tables and supplementary files (Rummagene). Names were converted to human gene symbols, whatever the organism studied; row order is not kept.

Column: Table_4.XLSX-Glial_cell_type_specific-Unnamed_56
Caption: (Voineagu et al., 2011; Werling et al., 2016; Figure 2A, Supplementary Figure 3, and **Supplementary Table 4**)  Click here for additional data file
Genes (13): ALDH2, ANKRD40, CCP110, CD37, CYP7B1, EGFR, IRF4, KCNH8, NFIA, OPHN1, SRPX2, UNC5B, ZCCHC24

Column: Table_4.XLSX-Glial_cell_type_specific-Unnamed_57
Caption: (Voineagu et al., 2011; Werling et al., 2016; Figure 2A, Supplementary Figure 3, and **Supplementary Table 4**)  Click here for additional data file
Genes (15): A2M, ADGRL3, ASPNAT, CCL17, CD48, CDC37L1, DDC, FUT8, IPO13, KIAA1755, NRG3, PADI2, PMP22, SEC14L2, SOX9

Column: Table_4.XLSX-Glial_cell_type_specific-Unnamed_58
Caption: (Voineagu et al., 2011; Werling et al., 2016; Figure 2A, Supplementary Figure 3, and **Supplementary Table 4**)  Click here for additional data file
Genes (14): C1QB, CD53, CDC42EP2, CLDN10, CX3CR1, DBX2, GFAP, HSPB8, MT3, NDRG4, NFRKB, SCD5, TRIM2, TRIM59

Column: Table_4.XLSX-Glial_cell_type_specific-Unnamed_59
Caption: (Voineagu et al., 2011; Werling et al., 2016; Figure 2A, Supplementary Figure 3, and **Supplementary Table 4**)  Click here for additional data file
Genes (14): ABCA2, ATP1A2, CD68, CDK18, DHRS4, F3, ME1, PHLDB1, PLCD4, PLSCR1, RUNX1, SLC9A9, SMOC1, ZFHX3

Column: Table_4.XLSX-Glial_cell_type_specific-Unnamed_60
Caption: (Voineagu et al., 2011; Werling et al., 2016; Figure 2A, Supplementary Figure 3, and **Supplementary Table 4**)  Click here for additional data file
Genes (14): A2M, ADCY2, BFSP2, CCN1, CD83, CDR2L, COLEC12, DHRS7, FGF1, ID4, LHPP, LRRC3B, PTPRK, SGCZ

Column: Table_4.XLSX-Glial_cell_type_specific-Unnamed_61
Caption: (Voineagu et al., 2011; Werling et al., 2016; Figure 2A, Supplementary Figure 3, and **Supplementary Table 4**)  Click here for additional data file
Genes (15): BMP4, CD84, CENPQ, DLG2, FMO1, NAV1, PARD3B, PTPRC, PTPRZ1, SELENOP, SGK2, SLC39A12, SLC9A9, TAB2, VPS26C

Column: Table_4.XLSX-Glial_cell_type_specific-Unnamed_62
Caption: (Voineagu et al., 2011; Werling et al., 2016; Figure 2A, Supplementary Figure 3, and **Supplementary Table 4**)  Click here for additional data file
Genes (15): A2M, BMPR1B, CD86, CEP72, COL9A1, CYRIB, DTNA, EMP2, GLI3, HHIP, KCNJ10, MATN1, NACC2, PTPN7, SLAIN1

Column: Table_4.XLSX-Glial_cell_type_specific-Unnamed_63
Caption: (Voineagu et al., 2011; Werling et al., 2016; Figure 2A, Supplementary Figure 3, and **Supplementary Table 4**)  Click here for additional data file
Genes (14): BMP2K, CEBPA, CEP97, DOCK10, DTX1, ETNPPL, HTRA1, IL6, LONRF3, MT2A, PLPPR1, PRRX1, SLC4A4, TMEFF2

Column: Table_4.XLSX-Glial_cell_type_specific-Unnamed_64
Caption: (Voineagu et al., 2011; Werling et al., 2016; Figure 2A, Supplementary Figure 3, and **Supplementary Table 4**)  Click here for additional data file
Genes (14): CA11, CENPF, CERCAM, DZIP1L, ETNPPL, FBP2, GLUL, GRM7, HTRA1, PAPSS2, RANBP3L, RNF122, TRPS1, ZEB2

Column: Table_4.XLSX-Glial_cell_type_specific-Unnamed_65
Caption: (Voineagu et al., 2011; Werling et al., 2016; Figure 2A, Supplementary Figure 3, and **Supplementary Table 4**)  Click here for additional data file
Genes (15): BCAS1, C3AR1, CACNA1G, CERS2, CFH, CILK1, CST3, ELMO2, KIF13B, MGST1, NKAIN3, OGDHL, PEX5L, SHROOM3, SYK

Column: Table_4.XLSX-Glial_cell_type_specific-Unnamed_66
Caption: (Voineagu et al., 2011; Werling et al., 2016; Figure 2A, Supplementary Figure 3, and **Supplementary Table 4**)  Click here for additional data file
Genes (15): ADHFE1, AIFM3, ARPC1B, ATP1B2, ATP8A1, CFL2, CFP, DOCK2, ELOVL2, NTM, POLA2, RGS20, SPX, THRSP, TYROBP

Column: Table_4.XLSX-Glial_cell_type_specific-Unnamed_67
Caption: (Voineagu et al., 2011; Werling et al., 2016; Figure 2A, Supplementary Figure 3, and **Supplementary Table 4**)  Click here for additional data file
Genes (15): ABCC4, ARHGEF4, CH25H, CHADL, DOCK5, EPB41L5, HSD11B1, NFASC, PAMR1, PLLP, PTOV1, SLCO3A1, STK32A, STON2, TMEM176B

Column: Table_4.XLSX-Glial_cell_type_specific-Unnamed_68
Caption: (Voineagu et al., 2011; Werling et al., 2016; Figure 2A, Supplementary Figure 3, and **Supplementary Table 4**)  Click here for additional data file
Genes (15): ASTN2, C16orf89, CHDH, CLCN5, CLMN, CNTN1, EPHX2, HDAC9, HUWE1, LGI4, MFAP3L, PAMR1, PXK, TAPBP, TTYH1

Column: Table_4.XLSX-Glial_cell_type_specific-Unnamed_69
Caption: (Voineagu et al., 2011; Werling et al., 2016; Figure 2A, Supplementary Figure 3, and **Supplementary Table 4**)  Click here for additional data file
Genes (14): ABCA9, CHN2, CLDN14, CLEC4A, CNDP1, EXOC3L4, GLUD1, ITGB5, PALD1, PARD3, SMO, SPARCL1, TMT1A, TUBA4A

Column: Table_4.XLSX-Glial_cell_type_specific-Unnamed_70
Caption: (Voineagu et al., 2011; Werling et al., 2016; Figure 2A, Supplementary Figure 3, and **Supplementary Table 4**)  Click here for additional data file
Genes (15): AIFM3, CA2, CHST3, CLEC5A, EYA1, FMN2, GNPTG, LRRN1, MAP4K4, MED13L, PRKCA, SLC12A2, SNTA1, SSBP1, TNFRSF1B

Column: Table_4.XLSX-Glial_cell_type_specific-Unnamed_71
Caption: (Voineagu et al., 2011; Werling et al., 2016; Figure 2A, Supplementary Figure 3, and **Supplementary Table 4**)  Click here for additional data file
Genes (15): AXL, BCAS1, CLASRP, CLEC6A, CPED1, FABP7, LIMS2, NHSL1, PAQR6, PDZD2, PLEKHH1, RANBP3L, SHROOM3, TACC1, ZBED4

Column: Table_4.XLSX-Glial_cell_type_specific-Unnamed_72
Caption: (Voineagu et al., 2011; Werling et al., 2016; Figure 2A, Supplementary Figure 3, and **Supplementary Table 4**)  Click here for additional data file
Genes (15): ADORA2B, ATM, ATP1A2, CLDN11, COTL1, DNAJC6, FAM107A, GALNT13, NFIA, PDZRN3, PLPP3, PTPN6, SEMA3B, TMEM182, ZNF483

Column: Table_4.XLSX-Glial_cell_type_specific-Unnamed_73
Caption: (Voineagu et al., 2011; Werling et al., 2016; Figure 2A, Supplementary Figure 3, and **Supplementary Table 4**)  Click here for additional data file
Genes (14): ARPC1B, CACHD1, CBR3, CLGN, CRADD, DCT, DGKB, ETV6, FAM161B, MED12L, PLD1, PTGDS, RASGRP3, TP53INP2

Column: Table_4.XLSX-Glial_cell_type_specific-Unnamed_74
Caption: (Voineagu et al., 2011; Werling et al., 2016; Figure 2A, Supplementary Figure 3, and **Supplementary Table 4**)  Click here for additional data file
Genes (14): ABCA8, CABLES1, CNP, CREG1, EPHX2, FAM181A, GCGR, HHIP, HLF, KAT2B, ME1, MKNK1, TCF12, VAMP8

Column: Table_4.XLSX-Glial_cell_type_specific-Unnamed_75
Caption: (Voineagu et al., 2011; Werling et al., 2016; Figure 2A, Supplementary Figure 3, and **Supplementary Table 4**)  Click here for additional data file
Genes (13): ACSBG1, ARHGAP15, CD4, CNTN2, CPE, CRYL1, FAM184A, KCNA1, PLCD3, RPH3A, SCN1A, SLC27A1, SLC31A2

Column: Table_4.XLSX-Glial_cell_type_specific-Unnamed_76
Caption: (Voineagu et al., 2011; Werling et al., 2016; Figure 2A, Supplementary Figure 3, and **Supplementary Table 4**)  Click here for additional data file
Genes (15): ABHD2, ABLIM1, ALOX5AP, COMMD6, CSF1R, EDNRB, FAM184B, KAT2B, SCARA3, SLC31A2, SLC4A7, TMEM63A, ZCCHC24, ZNF536, ZNF98

Column: Table_4.XLSX-Glial_cell_type_specific-Unnamed_77
Caption: (Voineagu et al., 2011; Werling et al., 2016; Figure 2A, Supplementary Figure 3, and **Supplementary Table 4**)  Click here for additional data file
Genes (14): ASPN, BACE2, CAPZB, CDK18, COMMD9, CSF3R, CTSA, GASK1A, LSAMP, NCF4, NEBL, NIPAL3, OAF, PON2

Column: Table_4.XLSX-Glial_cell_type_specific-Unnamed_78
Caption: (Voineagu et al., 2011; Werling et al., 2016; Figure 2A, Supplementary Figure 3, and **Supplementary Table 4**)  Click here for additional data file
Genes (14): CAMK2A, CD74, CNTNAP5, CPD, CSK, GRM3, NR2E1, PER3, PRXL2A, SLC12A2, TMEFF2, TMEM141, TRPS1, USP53

Column: Table_4.XLSX-Glial_cell_type_specific-Unnamed_79
Caption: (Voineagu et al., 2011; Werling et al., 2016; Figure 2A, Supplementary Figure 3, and **Supplementary Table 4**)  Click here for additional data file
Genes (14): APOD, CPOX, CTSB, FARP1, FBXO2, GLUL, GPC6, GRIK4, JOSD2, MGAT4A, PDLIM4, PREX2, RBM25, SLC5A11

Column: Table_4.XLSX-Glial_cell_type_specific-Unnamed_80
Caption: (Voineagu et al., 2011; Werling et al., 2016; Figure 2A, Supplementary Figure 3, and **Supplementary Table 4**)  Click here for additional data file
Genes (15): B2M, C10orf90, CREB3L2, CTSC, FBRSL1, HPSE2, MAMDC2, MFAP3L, S100A8, SCN2B, SH3RF3, TAGLN, TMEM163, TPD52L1, ZNF462

Column: Table_4.XLSX-Glial_cell_type_specific-Unnamed_81
Caption: (Voineagu et al., 2011; Werling et al., 2016; Figure 2A, Supplementary Figure 3, and **Supplementary Table 4**)  Click here for additional data file
Genes (15): ABCA2, BLNK, C1QC, CD38, CDH20, CRYAB, CTSD, FBXO2, GM2A, HLA-E, MGAT4C, PLS3, PTPRT, SLC44A1, TPPP3

Column: Table_4.XLSX-Glial_cell_type_specific-Unnamed_82
Caption: (Voineagu et al., 2011; Werling et al., 2016; Figure 2A, Supplementary Figure 3, and **Supplementary Table 4**)  Click here for additional data file
Genes (15): CDS1, CSGALNACT1, CTPS1, CTSS, FGFBP3, FXYD5, GAB1, GPR37, LRIG1, LRRK1, NAV2, PKP4, PLSCR4, PYGM, SORBS1

Column: Table_4.XLSX-Glial_cell_type_specific-Unnamed_83
Caption: (Voineagu et al., 2011; Werling et al., 2016; Figure 2A, Supplementary Figure 3, and **Supplementary Table 4**)  Click here for additional data file
Genes (15): CTSZ, CYB5R2, FBXL7, FCGR3A, FHIT, GRIK5, MAG, MITF, MPZL2, OLIG1, PRDM16, RBM47, RORB, SHISA4, TPPP3

Column: Table_4.XLSX-Glial_cell_type_specific-Unnamed_84
Caption: (Voineagu et al., 2011; Werling et al., 2016; Figure 2A, Supplementary Figure 3, and **Supplementary Table 4**)  Click here for additional data file
Genes (15): AMPD3, BMF, CLDND1, CX3CR1, CYP27A1, CYP2J2, FAT3, FMN2, HIF3A, HIVEP3, MPO, SLCO2B1, TLR4, TNFAIP8, USP24

Column: Table_4.XLSX-Glial_cell_type_specific-Unnamed_85
Caption: (Voineagu et al., 2011; Werling et al., 2016; Figure 2A, Supplementary Figure 3, and **Supplementary Table 4**)  Click here for additional data file
Genes (15): ACSS1, CXCL10, CYP3A5, FAM107B, FOXP2, FREM2, GDPD2, ITGB2, KAT2B, MAP6D1, P2RY6, SULF2, TACC1, TOM1L2, WWOX

Column: Table_4.XLSX-Glial_cell_type_specific-Unnamed_86
Caption: (Voineagu et al., 2011; Werling et al., 2016; Figure 2A, Supplementary Figure 3, and **Supplementary Table 4**)  Click here for additional data file
Genes (14): ARAP2, C21orf91, CEMIP2, CXCL16, DISC1, ERBIN, ETS2, FRMPD1, ITGA8, MT2A, PHKG1, PLCL2, PSAP, SLC13A5

Column: Table_4.XLSX-Glial_cell_type_specific-Unnamed_87
Caption: (Voineagu et al., 2011; Werling et al., 2016; Figure 2A, Supplementary Figure 3, and **Supplementary Table 4**)  Click here for additional data file
Genes (15): ABCA8, C10orf90, CDH11, CYBB, ELMO1, FZD10, ILF2, MAST4, MEIS2, PLLP, PLP1, PTPRC, RGS20, RORA, SASH1

Column: Table_4.XLSX-Glial_cell_type_specific-Unnamed_88
Caption: (Voineagu et al., 2011; Werling et al., 2016; Figure 2A, Supplementary Figure 3, and **Supplementary Table 4**)  Click here for additional data file
Genes (15): ABCD2, ALDH1A1, ATP1B2, CYSLTR1, DBNDD2, DNM3, FOXN3, FZD8, ITPR2, MGST1, PPP1R16B, SELENOP, SPATA6, TGFBI, WIPF1

Column: Table_4.XLSX-Glial_cell_type_specific-Unnamed_89
Caption: (Voineagu et al., 2011; Werling et al., 2016; Figure 2A, Supplementary Figure 3, and **Supplementary Table 4**)  Click here for additional data file
Genes (14): ASPA, COBL, CYP2J2, CYTH4, DCPS, FBXL16, FZD9, GRIK2, IRF8, ITIH5, MYO1F, MYOC, PTN, ZBTB20

Column: Table_4.XLSX-Glial_cell_type_specific-Unnamed_90
Caption: (Voineagu et al., 2011; Werling et al., 2016; Figure 2A, Supplementary Figure 3, and **Supplementary Table 4**)  Click here for additional data file
Genes (14): AGT, CERCAM, CHEK2, DAB2, DDIT4, FDXACB1, GABRG1, GPR155, KLF12, LCAT, LHPP, MTHFD1L, NPC2, OTUD7B

Column: Table_4.XLSX-Glial_cell_type_specific-Unnamed_91
Caption: (Voineagu et al., 2011; Werling et al., 2016; Figure 2A, Supplementary Figure 3, and **Supplementary Table 4**)  Click here for additional data file
Genes (13): ACSBG1, ANXA11, C4B, DAZAP2, DDRGK1, EML1, HES5, HS6ST3, IL10RA, LIMCH1, MCF2L2, POC1B-GALNT4, PYGM

Column: Table_4.XLSX-Glial_cell_type_specific-Unnamed_92
Caption: (Voineagu et al., 2011; Werling et al., 2016; Figure 2A, Supplementary Figure 3, and **Supplementary Table 4**)  Click here for additional data file
Genes (14): AKAP6, CALCRL, DCLRE1C, FLNC, GFAP, LAMP1, LRMDA, OGFRL1, PICALM, RAP1A, SDC4, SOX5, SS18L2, ZMAT3

Column: Table_4.XLSX-Glial_cell_type_specific-Unnamed_93
Caption: (Voineagu et al., 2011; Werling et al., 2016; Figure 2A, Supplementary Figure 3, and **Supplementary Table 4**)  Click here for additional data file
Genes (13): BBOX1, CXCL12, DEGS1, DENND1B, GLDC, GLTP, GPR158, PLSCR4, PTGDS, PTPRD, PTPRG, SORT1, STK17B

Column: Table_4.XLSX-Glial_cell_type_specific-Unnamed_94
Caption: (Voineagu et al., 2011; Werling et al., 2016; Figure 2A, Supplementary Figure 3, and **Supplementary Table 4**)  Click here for additional data file
Genes (14): ALDH1A1, CA2, CPQ, DENND1C, DEPDC1B, ELOVL1, FGFBP3, GCLC, GLI2, LPAR1, RFPL1, SORCS3, TAB2, UNC80

Column: Table_4.XLSX-Glial_cell_type_specific-Unnamed_95
Caption: (Voineagu et al., 2011; Werling et al., 2016; Figure 2A, Supplementary Figure 3, and **Supplementary Table 4**)  Click here for additional data file
Genes (14): ARSG, ATP2B4, CEMIP, DAB1, DESI1, DGKB, DHDH, EMX2, GLUD2, ITPR2, KLHL32, LHFPL2, MRO, RETSAT

Column: Table_4.XLSX-Glial_cell_type_specific-Unnamed_96
Caption: (Voineagu et al., 2011; Werling et al., 2016; Figure 2A, Supplementary Figure 3, and **Supplementary Table 4**)  Click here for additional data file
Genes (11): COL1A2, DHCR24, DNASE2, EXOC6B, GM2A, IL33, PBXIP1, RHOG, SLC25A18, TSPYL2, ZNF710

Column: Table_4.XLSX-Glial_cell_type_specific-Unnamed_97
Caption: (Voineagu et al., 2011; Werling et al., 2016; Figure 2A, Supplementary Figure 3, and **Supplementary Table 4**)  Click here for additional data file
Genes (11): C1QB, CCL7, CSRP1, DIABLO, DOCK2, ELL2, GPAM, LAMP2, NLGN4X, RBPMS2, SPARCL1

Column: Table_4.XLSX-Glial_cell_type_specific-Unnamed_98
Caption: (Voineagu et al., 2011; Werling et al., 2016; Figure 2A, Supplementary Figure 3, and **Supplementary Table 4**)  Click here for additional data file
Genes (10): APOD, ATP10B, DIP2A, DOCK8, GPC6, GPX2, RGS20, SH3KBP1, SLC13A3, SLCO1A2

Column: Table_4.XLSX-Glial_cell_type_specific-Unnamed_99
Caption: (Voineagu et al., 2011; Werling et al., 2016; Figure 2A, Supplementary Figure 3, and **Supplementary Table 4**)  Click here for additional data file
Genes (10): ARHGEF10, CLASP2, DIXDC1, DRAM1, GUCY2D, PKN2, SPON1, SRPX2, TFCP2L1, ZBTB20

Column: Table_4.XLSX-Glial_cell_type_specific-Unnamed_100
Caption: (Voineagu et al., 2011; Werling et al., 2016; Figure 2A, Supplementary Figure 3, and **Supplementary Table 4**)  Click here for additional data file
Genes (9): APOD, DNAJB2, DSE, FLI1, GK, GNS, PLA2G3, PLEKHH2, SYNJ2

Column: Table_4.XLSX-Glial_cell_type_specific-Unnamed_101
Caption: (Voineagu et al., 2011; Werling et al., 2016; Figure 2A, Supplementary Figure 3, and **Supplementary Table 4**)  Click here for additional data file
Genes (10): APOE, DDX5, DNAJC24, DSN1, GYS1, MT1G, NTN1, POLR2F, SH3GL3, SULT1A3

Column: Table_4.XLSX-Glial_cell_type_specific-Unnamed_102
Caption: (Voineagu et al., 2011; Werling et al., 2016; Figure 2A, Supplementary Figure 3, and **Supplementary Table 4**)  Click here for additional data file
Genes (10): CLMN, DPY19L1, DTX2, GNA14, HADHB, ID3, PTPRE, S100B, SH3D19, WDR26

Column: Table_4.XLSX-Glial_cell_type_specific-Unnamed_103
Caption: (Voineagu et al., 2011; Werling et al., 2016; Figure 2A, Supplementary Figure 3, and **Supplementary Table 4**)  Click here for additional data file
Genes (9): BAALC, CCDC50, CLGN, DUSP15, EBI3, FGD4, HDAC8, MAGEA8, VRK2

Column: Table_4.XLSX-Glial_cell_type_specific-Unnamed_104
Caption: (Voineagu et al., 2011; Werling et al., 2016; Figure 2A, Supplementary Figure 3, and **Supplementary Table 4**)  Click here for additional data file
Genes (10): APC, DHCR24, EGFL6, EGR2, HEPH, KIAA1958, PDZRN4, RTKN, UBE2E2, ZFYVE16

Column: Table_4.XLSX-Glial_cell_type_specific-Unnamed_105
Caption: (Voineagu et al., 2011; Werling et al., 2016; Figure 2A, Supplementary Figure 3, and **Supplementary Table 4**)  Click here for additional data file
Genes (9): ACSS1, ATP13A4, EBP, EHD1, GAMT, HEY1, PLD1, SKAP2, VHL

Column: Table_4.XLSX-Glial_cell_type_specific-Unnamed_106
Caption: (Voineagu et al., 2011; Werling et al., 2016; Figure 2A, Supplementary Figure 3, and **Supplementary Table 4**)  Click here for additional data file
Genes (10): ARAP2, CASR, CPE, EEF1D, EHD4, ERBB4, FCHSD2, HIF3A, MYOM3, NKX2-2

Column: Table_4.XLSX-Glial_cell_type_specific-Unnamed_107
Caption: (Voineagu et al., 2011; Werling et al., 2016; Figure 2A, Supplementary Figure 3, and **Supplementary Table 4**)  Click here for additional data file
Genes (10): APOE, EFCAB14, H2BC5, MIDEAS, PCSK6, PON2, SAT1, SEMA5A, SST, UST

Column: Table_4.XLSX-Glial_cell_type_specific-Unnamed_108
Caption: (Voineagu et al., 2011; Werling et al., 2016; Figure 2A, Supplementary Figure 3, and **Supplementary Table 4**)  Click here for additional data file
Genes (10): BCAS1, CD80, EFNB3, EML3, HSD11B1, NTRK2, PCDH9, PKP4, RSPO1, SDCCAG8

Column: Table_4.XLSX-Glial_cell_type_specific-Unnamed_109
Caption: (Voineagu et al., 2011; Werling et al., 2016; Figure 2A, Supplementary Figure 3, and **Supplementary Table 4**)  Click here for additional data file
Genes (10): ELOVL1, EPSTI1, HSDL2, KLHL4, OLR1, PEAK1, SELENBP1, SSH2, TJP1, WIF1

Column: Table_4.XLSX-Glial_cell_type_specific-Unnamed_110
Caption: (Voineagu et al., 2011; Werling et al., 2016; Figure 2A, Supplementary Figure 3, and **Supplementary Table 4**)  Click here for additional data file
Genes (10): DAPP1, ELOVL6, ETHE1, HTRA1, JAZF1, MMD2, SAMD12, SUOX, TAOK3, XRCC3

Column: Table_4.XLSX-Glial_cell_type_specific-Unnamed_111
Caption: (Voineagu et al., 2011; Werling et al., 2016; Figure 2A, Supplementary Figure 3, and **Supplementary Table 4**)  Click here for additional data file
Genes (10): CARNS1, EML1, EVI2B, GFAP, GRAMD2B, IGDCC4, MCAM, MERTK, RIN2, TNFRSF19

Column: Table_4.XLSX-Glial_cell_type_specific-Unnamed_112
Caption: (Voineagu et al., 2011; Werling et al., 2016; Figure 2A, Supplementary Figure 3, and **Supplementary Table 4**)  Click here for additional data file
Genes (10): ARHGEF26, EN2, F13A1, GLDN, IL33, MAP7, RYR1, SGCD, TRIM9, WT1

Column: Table_4.XLSX-Glial_cell_type_specific-Unnamed_113
Caption: (Voineagu et al., 2011; Werling et al., 2016; Figure 2A, Supplementary Figure 3, and **Supplementary Table 4**)  Click here for additional data file
Genes (10): CYP7B1, DGKG, ENDOD1, FAU, ID1, ISOC2, NINJ2, PAG1, PPP1R14A, PRODH

Column: Table_4.XLSX-Glial_cell_type_specific-Unnamed_114
Caption: (Voineagu et al., 2011; Werling et al., 2016; Figure 2A, Supplementary Figure 3, and **Supplementary Table 4**)  Click here for additional data file
Genes (9): ENOPH1, FBXW4, IVD, LDB3, NLGN4Y, NPTX1, SASH1, SERPINF1, TRIM36

Column: Table_4.XLSX-Glial_cell_type_specific-Unnamed_115
Caption: (Voineagu et al., 2011; Werling et al., 2016; Figure 2A, Supplementary Figure 3, and **Supplementary Table 4**)  Click here for additional data file
Genes (10): ENPP4, FBXO32, FCER1G, GLUD1, GRM5, KCNG4, MAP3K5, PTK2, PTX3, SLC13A5

Column: Table_4.XLSX-Glial_cell_type_specific-Unnamed_116
Caption: (Voineagu et al., 2011; Werling et al., 2016; Figure 2A, Supplementary Figure 3, and **Supplementary Table 4**)  Click here for additional data file
Genes (10): ENPP6, FCGR2A, GSN, KIFC1, MALT1, NPAS3, PAX6, TCF7L2, TLCD3A, USP15

Column: Table_4.XLSX-Glial_cell_type_specific-Unnamed_117
Caption: (Voineagu et al., 2011; Werling et al., 2016; Figure 2A, Supplementary Figure 3, and **Supplementary Table 4**)  Click here for additional data file
Genes (10): ARMC6, DAAM2, EPB41L3, FERMT3, GRB14, L2HGDH, OPHN1, P4HA3, PDE4B, RAPGEF1

Column: Table_4.XLSX-Glial_cell_type_specific-Unnamed_118
Caption: (Voineagu et al., 2011; Werling et al., 2016; Figure 2A, Supplementary Figure 3, and **Supplementary Table 4**)  Click here for additional data file
Genes (10): ALDH1A1, EPN2, FGD2, IFNGR1, IL12RB1, IL1RAP, LGI4, MOG, OLFML2B, SGCD

Column: Table_4.XLSX-Glial_cell_type_specific-Unnamed_119
Caption: (Voineagu et al., 2011; Werling et al., 2016; Figure 2A, Supplementary Figure 3, and **Supplementary Table 4**)  Click here for additional data file
Genes (10): ACSL6, COL20A1, CXCL5, ERBB3, ERBB4, FMO5, KIF26B, LAPTM5, LGR4, OPALIN

Column: Table_4.XLSX-Glial_cell_type_specific-Unnamed_120
Caption: (Voineagu et al., 2011; Werling et al., 2016; Figure 2A, Supplementary Figure 3, and **Supplementary Table 4**)  Click here for additional data file
Genes (10): DDX51, ERF, FAM13C, FNDC3A, LPCAT3, LRCH1, MT3, SOAT1, TNK2, TPPP

Column: Table_4.XLSX-Glial_cell_type_specific-Unnamed_121
Caption: (Voineagu et al., 2011; Werling et al., 2016; Figure 2A, Supplementary Figure 3, and **Supplementary Table 4**)  Click here for additional data file
Genes (9): COL4A5, ERMN, FNIP2, FOLH1, LRIG1, LYST, MCCC2, PARVB, TMEM132C

Column: Table_4.XLSX-Glial_cell_type_specific-Unnamed_122
Caption: (Voineagu et al., 2011; Werling et al., 2016; Figure 2A, Supplementary Figure 3, and **Supplementary Table 4**)  Click here for additional data file
Genes (10): ACOT11, COLEC11, ERMP1, FHIT, FMNL3, FOLR2, GH2, LRP10, MFGE8, SLC12A2

Column: Table_4.XLSX-Glial_cell_type_specific-Unnamed_123
Caption: (Voineagu et al., 2011; Werling et al., 2016; Figure 2A, Supplementary Figure 3, and **Supplementary Table 4**)  Click here for additional data file
Genes (9): FADS6, FRRS1, GABRA2, GRB2, GRM3, LDLRAP1, LRP4, MYRF, TMEM163

Column: Table_4.XLSX-Glial_cell_type_specific-Unnamed_124
Caption: (Voineagu et al., 2011; Werling et al., 2016; Figure 2A, Supplementary Figure 3, and **Supplementary Table 4**)  Click here for additional data file
Genes (10): AAMP, CARMIL1, FAH, GALNT12, JAM3, LXN, RAPGEF5, SORCS1, ZFAND3, ZNRF3

Column: Table_4.XLSX-Glial_cell_type_specific-Unnamed_125
Caption: (Voineagu et al., 2011; Werling et al., 2016; Figure 2A, Supplementary Figure 3, and **Supplementary Table 4**)  Click here for additional data file
Genes (10): DIP2B, EEIG1, GDPD3, LRRC2, MED24, MMP14, NCAN, PCNX2, RASGEF1B, TOX

Column: Table_4.XLSX-Glial_cell_type_specific-Unnamed_126
Caption: (Voineagu et al., 2011; Werling et al., 2016; Figure 2A, Supplementary Figure 3, and **Supplementary Table 4**)  Click here for additional data file
Genes (10): AP1B1, ASPA, CORO1A, GINS2, KLF15, LRRC8A, PABIR2, RBMS3, SHC3, TMOD1

Column: Table_4.XLSX-Glial_cell_type_specific-Unnamed_127
Caption: (Voineagu et al., 2011; Werling et al., 2016; Figure 2A, Supplementary Figure 3, and **Supplementary Table 4**)  Click here for additional data file
Genes (9): ATPSCKMT, DMP1, DUSP5, GNG8, LRCH4, LSAMP, RNASE1, SHISA9, SMAP2

Column: Table_4.XLSX-Glial_cell_type_specific-Unnamed_128
Caption: (Voineagu et al., 2011; Werling et al., 2016; Figure 2A, Supplementary Figure 3, and **Supplementary Table 4**)  Click here for additional data file
Genes (10): AGTPBP1, APPL2, ATRNL1, ELOVL2, FAM222A, GMFG, LRIG1, LUZP2, SLC39A8, YPEL2

Column: Table_4.XLSX-Glial_cell_type_specific-Unnamed_129
Caption: (Voineagu et al., 2011; Werling et al., 2016; Figure 2A, Supplementary Figure 3, and **Supplementary Table 4**)  Click here for additional data file
Genes (10): ANLN, APBB2, CRYAB, FUT9, GNPDA1, LXN, NDP, SLC16A3, SSBP2, TLCD3A

Column: Table_4.XLSX-Glial_cell_type_specific-Unnamed_130
Caption: (Voineagu et al., 2011; Werling et al., 2016; Figure 2A, Supplementary Figure 3, and **Supplementary Table 4**)  Click here for additional data file
Genes (10): ASPH, CHL1, CREM, GNS, INSC, LPGAT1, MAPKAPK3, SACK1D, SNX29, VAV3

Column: Table_4.XLSX-Glial_cell_type_specific-Unnamed_131
Caption: (Voineagu et al., 2011; Werling et al., 2016; Figure 2A, Supplementary Figure 3, and **Supplementary Table 4**)  Click here for additional data file
Genes (7): CHST11, FBXO32, FXYD1, LDAF1, LILRB4, MBNL2, NCKAP5

Column: Table_4.XLSX-Glial_cell_type_specific-Unnamed_132
Caption: (Voineagu et al., 2011; Werling et al., 2016; Figure 2A, Supplementary Figure 3, and **Supplementary Table 4**)  Click here for additional data file
Genes (10): CSF1R, FBXO7, GLIS3, GPR160, LYN, MFAP3L, MVB12B, PCDH7, SNX6, WWOX

Column: Table_4.XLSX-Glial_cell_type_specific-Unnamed_133
Caption: (Voineagu et al., 2011; Werling et al., 2016; Figure 2A, Supplementary Figure 3, and **Supplementary Table 4**)  Click here for additional data file
Genes (10): AOPEP, FDPS, GPR183, IL11, LDLRAD3, MGAT4C, MMGT1, SLC30A10, SYNJ2, ZNRF2

Column: Table_4.XLSX-Glial_cell_type_specific-Unnamed_134
Caption: (Voineagu et al., 2011; Werling et al., 2016; Figure 2A, Supplementary Figure 3, and **Supplementary Table 4**)  Click here for additional data file
Genes (10): AMOT, EPHB1, FEZ1, GPR34, LPCAT2, MPV17L2, PSEN1, PSKH1, TMEM132D, UST

Column: Table_4.XLSX-Glial_cell_type_specific-Unnamed_135
Caption: (Voineagu et al., 2011; Werling et al., 2016; Figure 2A, Supplementary Figure 3, and **Supplementary Table 4**)  Click here for additional data file
Genes (10): ADAP2, AOX1, CDK19, CXCL2, FGD3, GPX3, MERTK, MPPED2, MUC1, WIPF1

Column: Table_4.XLSX-Glial_cell_type_specific-Unnamed_136
Caption: (Voineagu et al., 2011; Werling et al., 2016; Figure 2A, Supplementary Figure 3, and **Supplementary Table 4**)  Click here for additional data file
Genes (10): ARL15, FHDC1, GRN, KHDRBS3, MAP4K5, MUC5B, NADK2, RGMA, RRAS2, SLC1A4

Column: Table_4.XLSX-Glial_cell_type_specific-Unnamed_137
Caption: (Voineagu et al., 2011; Werling et al., 2016; Figure 2A, Supplementary Figure 3, and **Supplementary Table 4**)  Click here for additional data file
Genes (9): BCAS1, FIGN, FYN, HAVCR2, MAML2, NDRG1, NT5E, PPP1R3D, PTN

Column: Table_4.XLSX-Glial_cell_type_specific-Unnamed_138
Caption: (Voineagu et al., 2011; Werling et al., 2016; Figure 2A, Supplementary Figure 3, and **Supplementary Table 4**)  Click here for additional data file
Genes (9): AGPAT4, ALOX5, DDAH1, FMNL2, HCK, MAPK10, NCAN, TLN2, TRAF2

Column: Table_4.XLSX-Glial_cell_type_specific-Unnamed_139
Caption: (Voineagu et al., 2011; Werling et al., 2016; Figure 2A, Supplementary Figure 3, and **Supplementary Table 4**)  Click here for additional data file
Genes (10): C1QA, FNBP1, GPR37, HCLS1, LIFR, NAT8, NCKAP5, RNASE1, SOX5, UVRAG

Column: Table_4.XLSX-Glial_cell_type_specific-Unnamed_140
Caption: (Voineagu et al., 2011; Werling et al., 2016; Figure 2A, Supplementary Figure 3, and **Supplementary Table 4**)  Click here for additional data file
Genes (10): AHCYL1, ANKIB1, COL13A1, FOXN2, HEXA, NPHS1, NRCAM, PDPN, PIAS1, PLEKHA2

Column: Table_4.XLSX-Glial_cell_type_specific-Unnamed_141
Caption: (Voineagu et al., 2011; Werling et al., 2016; Figure 2A, Supplementary Figure 3, and **Supplementary Table 4**)  Click here for additional data file
Genes (10): C1orf21, FJX1, FRMD8, H2BC12, HEXB, IKZF1, MAML2, NTSR2, PIGA, RYBP

Column: Table_4.XLSX-Glial_cell_type_specific-Unnamed_142
Caption: (Voineagu et al., 2011; Werling et al., 2016; Figure 2A, Supplementary Figure 3, and **Supplementary Table 4**)  Click here for additional data file
Genes (9): ARHGAP21, CROT, FTH1, HK2, IL6ST, LITAF, MAP3K5, NLRP3, OAT

Column: Table_4.XLSX-Glial_cell_type_specific-Unnamed_143
Caption: (Voineagu et al., 2011; Werling et al., 2016; Figure 2A, Supplementary Figure 3, and **Supplementary Table 4**)  Click here for additional data file
Genes (10): ADAMTS17, ASB4, C1QA, FAM184A, FKBP10, GAL3ST1, HK3, JAM3, MGP, PAG1

Column: Table_4.XLSX-Glial_cell_type_specific-Unnamed_144
Caption: (Voineagu et al., 2011; Werling et al., 2016; Figure 2A, Supplementary Figure 3, and **Supplementary Table 4**)  Click here for additional data file
Genes (8): DDAH1, FBXO2, GALNT6, HMOX1, IRS2, MICALL1, PAQR7, USP6NL

Column: Table_4.XLSX-Glial_cell_type_specific-Unnamed_145
Caption: (Voineagu et al., 2011; Werling et al., 2016; Figure 2A, Supplementary Figure 3, and **Supplementary Table 4**)  Click here for additional data file
Genes (10): CLU, CSGALNACT1, FOLH1, GAMT, HPGD, LRP1, PAQR8, PHLDA3, RASAL2, ZNF211

Column: Table_4.XLSX-Glial_cell_type_specific-Unnamed_146
Caption: (Voineagu et al., 2011; Werling et al., 2016; Figure 2A, Supplementary Figure 3, and **Supplementary Table 4**)  Click here for additional data file
Genes (10): CSMD2, GHDC, GRAMD1C, HPGDS, IL12RB1, PCED1B, PIK3R5, QDPR, THBS4, TSPAN15
